Paper: PMC9906673 (part 3 of 4)
Source: Rummagene, which extracts columns of genes from supplementary tables. Genes are given as human symbols even where the study used another organism, and not in the table's order.

Column: BLOODA_ADV-2022-008445-mmc1.xlsx-105-Day_0_vs_Day7
Caption: Supplemental File 1
Genes (466): ABHD17A, ABHD8, ABT1, ABTB1, ACADS, ACAP3, ACD, ACOT7, ADAM8, ADAP1, ADRM1, AFF2, AGPAT2, ALDH16A1, ALDOA, ALG12, ALKBH7, ANAPC11, ANKRD39, AP2S1, AP5Z1, APBA3, APC2, APRT, ARF5, ARFGAP1, ARHGAP4, ARHGAP45, ARHGDIA, ARHGEF1, ARPC1B, ARRDC1, ARSA, ASGR1, ATAD3A, ATG4D, ATP5F1D, ATP6V0C, AURKAIP1, B3GAT3, BAD, BAX, BBC3, BBLN, BCL7C, BLVRB, BOP1, BRAT1, BRICD5, BSG, BTBD2, C12orf57, C19orf25, C19orf47, C1orf159, C1orf35, CAPN10, CAPN15, CARD19, CASTOR1, CBX6, CCDC124, CCS, CD14, CD320, CD70, CDCA4, CDK2AP2, CEACAM1, CENPM, CFP, CHCHD5, CHERP, CHLSN, CHTF18, CIC, CIMAP1B, CISD3, CLIC3, CLPP, CLTB, COMT, COPE, COPS9, COQ8B, CORO1B, CORO7, COX5B, COX6A1, COX8A, CPTP, CRIP1, CROCC, CSNK1G2, CTSD, CTU2, CUTA, CXXC5, CYBA, DCAF15, DDAH2, DDX49, DECR2, DGAT1, DGCR6L, DHX37, DNLZ, DNPH1, DPM3, DPP7, DRAP1, DUS1L, DVL1, E4F1, ECI1, EEF1D, EEF2, EFHD2, ELL, ELOB, EMC10, ENKD1, EPN1, ERF, ESRRA, ETFB, EVA1B, EXD3, EXOSC5, FAAP100, FAM156A, FAM174C, FAM89B, FASTK, FAU, FBRSL1, FBXL15, FBXL6, FBXW5, FCGRT, FDXR, FERMT3, FKBP2, FKBP8, FLYWCH2, FSCN1, FUOM, FUT7, GADD45GIP1, GALK1, GCHFR, GET4, GGA1, GNPTG, GPAA1, GPR35, GPS1, GPSM1, GPX1, GPX4, GRK6, GRN, GSDMD, GSTP1, GUK1, GZMM, H1-10, HACL2, HDAC10, HGH1, HLA-F, HMG20B, HPCAL1, HRAS, HSD11B1L, HSF1, HTRA2, ID1, IDUA, IFI27, IFI27L2, IFI30, IFRD2, IGFLR1, IGSF8, INAFM1, IRAK1, ISOC2, ISYNA1, JOSD2, JUNB, KATNB1, KCNQ1, KIFC2, KLF16, KLHL17, LAGE3, LGALS1, LIMD2, LIME1, LIN7B, LMF2, LMNTD2, LMTK1, LRFN4, LYL1, MAFK, MAP2K7, MAP3K10, MAP3K11, MAPK8IP3, MBD3, MCM2, MCRIP1, MCRIP2, MED26, METRNL, MFSD12, MGMT, MIB2, MICOS13, MID1IP1, MIIP, MLST8, MOSPD3, MPG, MPND, MPST, MRPL23, MRPL28, MRPL38, MRPL4, MRPL41, MRPS12, MRPS2, MRPS34, MT2A, MTSS2, MXD4, MZT2A, NAA38, NAB2, NAGLU, NAGPA, NCOR2, NDOR1, NDUFA11, NDUFA2, NDUFB7, NDUFB8, NDUFC1, NDUFS6, NDUFS7, NDUFS8, NDUFV1, NECAB3, NELFA, NELFB, NHP2, NLRP6, NME3, NOC4L, NOP53, NOTCH1, NOXA1, NTHL1, NUBP2, NUCB1, NUDT14, NUDT16L1, NUDT22, OAZ1, OGFR, ORAI1, PABPN1L, PAXX, PCNX3, PDLIM2, PEMT, PEX16, PFKL, PGAP6, PIDD1, PIGQ, PIM3, PITPNM1, PKD1, PLEC, PLEKHJ1, PLEKHM2, PLIN3, PMVK, PNPLA6, POLD1, POLD4, POLR2E, POLR2F, POLR2L, POP7, PPIB, PPP1R12C, PREPL, PRR5, PSMB10, PTGES2, PTK6, PTPRCAP, PUS1, PWWP2B, QTRT1, RAB11B, RAB40C, RABAC1, RABEP2, RASSF7, RAVER1, RBFOX3, RBM38, RBM42, RECQL4, RELB, RENBP, REX1BD, REXO1, RFNG, RFX1, RGS14, RGS19, RHBDD2, RHBDD3, RHOT2, RNH1, RNPEPL1, ROMO1, RPL17, RPL18A, RPL27A, RPLP1, RPLP2, RPS15, RPS16, RPS19BP1, RPS21, RPS28, RPUSD1, RRAS, RTL8C, RUVBL2, S1PR4, SAP25, SCAND1, SCRIB, SDF2L1, SEC61B, SELENOO, SERTAD1, SF3A2, SGTA, SH3GL1, SH3TC1, SHARPIN, SHFL, SIRT6, SIRT7, SIVA1, SLC10A3, SLC12A9, SLC25A22, SLC25A39, SLC26A1, SLC39A13, SLC39A4, SLC4A2, SLC52A2, SLC66A2, SLC67A1, SLC75A1, SMIM29, SNAI1, SNAI3, SNAPC2, SPATA2L, SPHK1, SPINDOC, SPPL2B, SPSB2, SPSB3, SSBP4, SSNA1, SSR4, STOML1, STRN4, STUB1, STX1A, SYNGR2, TBC1D10C, TBL3, TCAP, TCF3, TCIRG1, TELO2, TFEB, THAP4, TICAM1, TIMM13, TMED1, TMEM129, TMEM134, TMEM161A, TMEM201, TMEM250, TMEM259, TNFRSF12A, TNFRSF14, TNNI2, TONSL, TP53I13, TPRN, TRABD, TRAPPC5, TRAPPC6A, TREX1, TRMT61A, TSPAN4, TSPO, TSR3, TSSC4, TST, TTYH3, TWF2, TYROBP, UBALD1, UBALD2, UBTD1, UBXN6, ULK1, UQCR11, VASN, VPS37B, VPS51, VPS9D1, WDR13, WDR18, WDR24, WDR90, WIZ, YIF1B, YIPF2, YPEL3, ZBTB17, ZDHHC12, ZDHHC24, ZDHHC8, ZFPL1, ZFTRAF1, ZGPAT, ZNF382, ZNF444, ZNF511, ZNF524, ZNF598, ZNF628, ZNF787, ZNF891, ZNHIT1, ZNRD2

Column: BLOODA_ADV-2022-008445-mmc1.xlsx-107-Day_0_vs_Day7
Caption: Supplemental File 1
Genes (1452): AARS1, ABCB6, ABCC5, ABCD2, ABHD17A, ABHD8, ABT1, ABTB1, ACADM, ACADS, ACOT13, ACSL1, ACSL5, ACTA2, ACTL6A, ACVR1B, ACYP1, ADCY5, ADD2, ADRM1, AGAP3, AGAP5, AGFG2, AGMAT, AGPAT2, AHNAK, AIDA, ALDH18A1, ALDH6A1, ALDOA, ALG8, ALKBH7, AMDHD2, AMOT, ANKRD39, ANLN, ANXA6, AP3M2, AP5Z1, APBB2, APOBEC3B, APOBEC3C, APOBEC3D, APOBEC3F, APOBEC3G, APOBEC3H, APRT, ARAP1, ARFGAP1, ARFIP1, ARHGAP11A, ARHGAP18, ARHGAP35, ARHGAP5, ARHGDIA, ARHGEF10L, ARHGEF39, ARID5A, ARL10, ARL13A, ARL4A, ARL6, ARMC10, ARMC2, ARMCX1, ARMH1, ARR3, ARSK, ASB13, ASF1B, ASGR1, ASPM, ASXL2, ATF3, ATG2A, ATG4A, ATG4C, ATG4D, ATOSB, ATP2B1, ATP2B4, ATP5F1D, ATP6V0C, ATP6V1D, ATPSCKMT, AURKA, AURKAIP1, AURKB, AVPI1, B3GALT4, B3GNT8, BACE1, BACH1, BACH2, BAD, BBC3, BBLN, BBS7, BCKDHA, BCL3, BEST4, BEX2, BID, BIN2, BIRC3, BIRC5, BIVM, BKGD, BLK, BLVRB, BMF, BMPR1A, BNIPL, BPNT1, BRAT1, BRCA1, BRD1, BRF1, BRF2, BRIP1, BTBD8, BTLA, BTN3A2, BTN3A3, BUB1, BUB1B, C16orf54, C18orf54, C19orf38, C19orf84, C1orf159, C1orf35, C21orf140, C21orf58, C2orf76, C5AR1, C5AR2, C5orf63, C6orf52, C8orf76, CA13, CABP4, CABYR, CACNA1C, CALB1, CAMKK1, CARD19, CARD8, CARF, CARNMT1, CASP6, CASP8AP2, CASTOR1, CATSPER3, CATSPERB, CBR4, CBX1, CBX5, CCDC12, CCDC138, CCDC15, CCDC150, CCDC157, CCDC167, CCDC18, CCDC30, CCDC34, CCDC39, CCDC71, CCDC81, CCDC9, CCL5, CCNA2, CCNB1, CCNB2, CCNE2, CCNF, CCNJL, CCR4, CCR5, CCR6, CCT5, CD14, CD180, CD19, CD1D, CD2, CD200R1, CD226, CD300LB, CD38, CD3D, CD3E, CD3G, CD79A, CD84, CDC20, CDC25A, CDC42EP3, CDC42EP4, CDC45, CDC6, CDC7, CDCA2, CDCA3, CDCA5, CDCA7, CDCA7L, CDCA8, CDK1, CDK11A, CDKN1A, CDKN3, CEBPA, CEBPB, CEBPD, CELF3, CEMP1, CENPA, CENPE, CENPF, CENPI, CENPN, CENPU, CENPW, CEP104, CEP162, CEP290, CEP41, CEP55, CEP57L1, CEP89, CEP97, CERKL, CETN3, CFAP126, CFAP184, CFAP210, CFP, CHCHD6, CHD1, CHEK1, CHEK2, CHERP, CHI3L2, CHST13, CHST15, CHTF18, CIC, CIMAP1B, CISD1, CIT, CITED2, CKAP2L, CKB, CKS1B, CKS2, CLBA1, CLCF1, CLCN3, CLCN6, CLCN7, CLDN20, CLEC2D, CLIP3, CLSPN, CMTM1, CMTM8, CNDP1, CNOT1, CNOT6L, CNTD1, CNTRL, COG4, COL15A1, COL19A1, COL1A1, COQ5, CORO7, COX15, COX19, COX8A, CPAP, CPTP, CRB2, CREM, CRIM1, CRK, CROCC, CRTAC1, CRYGS, CSF2RB, CSNK1D, CSNK1G2, CST3, CTDP1, CTRL, CTSD, CTSH, CUEDC1, CWC27, CX3CR1, CXCL10, CXCL2, CXCR1, CXXC5, CYB5A, CYBA, CYP11B1, CYP1B1, CYP3A5, CYTH3, CYTH4, DAGLA, DARS2, DCAF15, DCLRE1A, DCTN6, DDIAS, DDIT3, DDX10, DEDD2, DEMA1, DENND2D, DENND3, DENND6B, DEPDC1, DEPDC1B, DGAT2, DGCR2, DHCR7, DHDH, DHFR, DHFR2, DHTKD1, DHX37, DIAPH3, DISP1, DLGAP5, DMC1, DMRTC2, DNAAF10, DNAH10, DNAH11, DNAI4, DNAJB12, DNAJC13, DNAJC5, DNASE1, DOCK6, DOK1, DOK3, DPH6, DPM3, DPP7, DPY30, DTD2, DTL, DUS1L, DUS3L, DUSP1, DUSP19, DUSP6, DUSP8, DVL1, DYNC1I2, DYNC2I2, DYNLL1, DZIP3, E2F7, E2F8, E4F1, ECT2, EDA, EDC3, EEA1, EEF1AKMT1, EEF1D, EEF2, EFHD2, EGR1, EHHADH, EIF1B, EIF4EBP1, ELF3, ELL, ELL2, ELMO3, ELOB, EMC10, EME1, EMP1, EMSY, EOLA1, EPCIP, EPGN, EPN1, EPOP, EPOR, EPRS1, EPS8, ERF, ERI2, ERMN, ERMP1, ESCO2, ESPL1, ESRRA, ESS2, ETFBKMT, ETV5, EXO1, EXTL2, EZH2, F8, FAAP100, FABP3, FABP5, FADD, FADS3, FAIM, FAM110A, FAM111A, FAM114A1, FAM131A, FAM149B1, FAM161A, FAM174A, FAM174C, FAM177A1, FAM20C, FAM227B, FAM89B, FANCE, FANCG, FANCI, FASN, FASTKD1, FAU, FBH1, FBP1, FBRSL1, FBXL12, FBXL15, FBXO24, FBXO8, FCER2, FCGRT, FCN1, FCRLA, FFAR2, FFAR3, FGFR4, FHDC1, FHOD3, FICD, FIG4, FILIP1L, FIRRM, FKBP4, FKBP7, FKBP8, FLI1, FLVCR2, FMNL3, FMO4, FNDC7, FNIP1, FOS, FOSB, FOXM1, FRAT1, FRMD4A, FTH1, FTL, FUOM, FURIN, FUT2, FXYD7, FZR1, GAA, GAB2, GAB3, GABPB2, GALK2, GALM, GART, GAS2L3, GATB, GCFC2, GCM1, GCNA, GCSAM, GDF11, GDF9, GDPD1, GET4, GFOD2, GINS1, GINS2, GLCCI1, GLCE, GMEB2, GNA12, GNA15, GNB2, GNRHR, GOLPH3L, GON7, GPA33, GPAA1, GPATCH3, GPM6B, GPR132, GPR152, GPR153, GPR35, GPR68, GPRIN1, GPSM2, GPX1, GREM2, GRIN2C, GRINA, GRK6, GRN, GSDMB, GSTP1, GTSE1, GZMA, GZMK, HACD2, HACL2, HADH, HAUS1, HCAR2, HCAR3, HDAC1, HDHD2, HEATR9, HECTD2, HELLS, HERC4, HES1, HIBCH, HIC1, HIC2, HID1, HIKESHI, HIP1R, HJURP, HLA-F, HLTF, HLX, HMMR, HMOX1, HOMER1, HOMER3, HOMEZ, HPF1, HRH2, HSDL2, HSPA6, HYAL2, IBTK, ICAM1, ICE2, ICMT, ICOSLG, ID1, ID3, IDUA, IER5, IFFO2, IFI16, IFI30, IFITM10, IFNGR1, IFNGR2, IFNLR1, IFT25, IFT46, IFT80, IGF1R, IGIP, IGLL5, IKZF3, IL1B, IL1RAP, IL27, IL2RG, IL32, IL4R, INAFM1, INCA1, INHBB, INPP5A, INSIG1, INTS3, INTS5, INTS6, INTS7, IP6K1, IPO13, IQSEC1, IRAK1, IRAK1BP1, IRF2, IRF5, IRF8, ITGA10, ITGA2, ITGB1, ITGB3BP, JADE3, JAG2, JARID2, JDP2, JMJD4, JRK, JRKL, JUN, JUNB, JUND, KATNAL1, KCNA6, KCNK13, KCNQ1, KCTD1, KCTD5, KCTD7, KDF1, KDM4B, KHDC1, KIAA0586, KIAA0825, KIAA1614, KIAA1671, KIF11, KIF14, KIF15, KIF18A, KIF18B, KIF20A, KIF23, KIF24, KIF2A, KIF2C, KIF4A, KIFC1, KIFC2, KLF4, KLF6, KLHL26, KLHL42, KLRG1, KLRK1, KNL1, KRABD2, KRABD5, KRCC1, KRT18, KSR2, KY, KYAT1, LAG3, LARS1, LASP1NB, LDAH, LDHAL6A, LDLR, LEAP2, LENG1, LEO1, LFNG, LGALS3, LHFPL2, LIF, LIMA1, LIMD2, LIN9, LMAN2L, LMF2, LMNA, LMO2, LMTK1, LNP1, LONRF1, LONRF3, LPXN, LRFN3, LRG1, LRIT3, LRRC20, LRRC25, LRRC63, LRRC69, LRRCC1, LRRTM2, LSR, LTBR, LY9, LYL1, LYN, LYNX1, LYPD3, LYRM7, LZTS3, MAFB, MAFG, MAFK, MAP1S, MAP2K3, MAP2K7, MAP3K11, MAP3K3, MAPDA, MAPK8IP3, MBNL3, MBOAT7, MCAM, MCM10, MCM2, MCM3, MCM4, MCM8, MCOLN1, MCRIP1, MCRIP2, MED26, MELK, METRNL, METTL16, METTL6, MFAP1, MFSD12, MICAL2, MICOS13, MID1IP1, MIER2, MIIP, MITF, MKI67, MLST8, MMACHC, MMP11, MND1, MNT, MPG, MPZL3, MREG, MRM3, MRPL38, MRPL4, MRPL41, MRPL51, MRPS31, MS4A1, MSH2, MSS51, MTFP1, MTFR2, MTHFD1, MTNAP1, MUC5B, MUL1, MUTYH, MYB, MYBL2, MYL6B, NAALAD2, NAB2, NACC2, NAGS, NAPEPLD, NAT14, NCAPD2, NCAPG, NCDN, NCKAP5L, NCLN, NDUFAF1, NDUFAF5, NDUFB7, NDUFS7, NDUFS8, NECTIN4, NEIL3, NEK2, NELFA, NFATC2, NFATC3, NFE2L2, NFKB2, NFKBIE, NHSL2, NIBAN2, NINJ1, NKPD1, NLGN3, NLRP6, NME3, NMNAT1, NMT2, NNT, NOC4L, NOL6, NOP53, NOTCH1, NOXA1, NPC2, NPR2, NQO1, NR1D1, NR1D2, NR1H2, NR2C2AP, NR3C2, NRBF2, NRROS, NSF, NTMT1, NUBP1, NUBP2, NUCB1, NUDCD1, NUDT14, NUDT16L1, NUF2, NUP43, NUSAP1, NXN, OAF, OAS2, OAZ1, OBI1, OGFR, OGT, OIP5, OMA1, ORC6, OSBPL10, OSGEPL1, OSM, OXCT1, P2RX1, P2RX4, P2RY11, P2RY13, PAIP2B, PALD1, PANK1, PANX2, PAQR7, PAQR8, PARD6G, PARP1, PAX5, PAXIP1, PBK, PBX4, PCGF6, PCID2, PCIF1, PCLAF, PCNA, PCNX3, PCNX4, PDE6D, PDE6G, PDLIM7, PDRG1, PDZD11, PDZK1, PECR, PELI2, PEMT, PER2, PEX11A, PEX16, PEX39, PEX5L, PGAM2, PGGHG, PGM2L1, PHC2, PHETA2, PHLDB3, PHRF1, PIF1, PIGF, PIGU, PIK3IP1, PIN4, PLA2G15, PLA2G2C, PLAAT4, PLAT, PLCD3, PLEC, PLEKHM2, PLEKHO2, PLIN3, PLIN4, PLIN5, PLK1, PLK4, PLPBP, PLPPR2, PLXNB2, PMS1, PNKD, PNOC, PNPLA6, PNPO, POC1A, PODXL, POLA1, POLD3, POLE2, POLH, POLQ, POLR2L, POLR3E, POP1, POPDC2, POU4F1, PPCDC, PPM1F, PPP1CB, PPP1R12C, PPP1R15A, PPP1R16B, PPP1R21, PPP1R35, PPP1R3B, PREP, PREPL, PRIM1, PRIMPOL, PRKACB, PRMT2IP, PRPSAP1, PRR11, PRR5L, PRRT4, PSAP, PSAT1, PSMD12, PSPH, PTCD2, PTGIR, PTGR3, PTPN22, PTPRE, PTRH2, PTTG1, PUS7, PWWP2B, PYHIN1, QPCTL, QSOX1, R3HDM4, RAB10, RAB11B, RAB12, RAB23, RAB37, RABAC1, RABEP2, RACGAP1, RAD51, RAD51AP1, RAD51D, RAD52, RAD54L, RANGAP1, RAPSN, RARB, RB1, RBM38, RBM47, RBPMS, RCCD1, RCN3, RCOR1, RCSD1, RDM1, RELB, RELT, REX1BD, REXO1, RFC4, RFNG, RFX2, RGCC, RGL1, RGS16, RGS19, RGS2, RGS5, RHBDD2, RHOB, RHOG, RHOT2, RIC8B, RIDA, RIGI, RILPL2, RIN1, RIN2, RIN3, RINL, RIPOR1, RLIM, RLN2, RNASEH2A, RNF126, RNF170, RNF175, RNF214, RNH1, ROCK2, ROMO1, RPE, RPGRIP1L, RPL18A, RPLP1, RPLP2, RPP14, RPP40, RPRD1B, RPS15, RPS16, RPS21, RPS28, RPUSD1, RRAS, RRM2, RSKR, RTL8A, RUBCNL, RUSC2, RUVBL1, RWDD2B, RXRA, S100A6, S1PR4, SACS, SAMD3, SAMD9L, SANBR, SAP30L, SART1, SAT2, SBNO2, SC5D, SCAF1, SCAND1, SCARF1, SCD, SCML1, SCML4, SCRG1, SCUBE3, SCYL1, SDC2, SDC4, SDF2L1, SDHAF3, SEC14L1, SEC14L2, SECTM1, SELENOO, SEMA4C, SEMA6B, SENP8, SEPTIN11, SERPINI1, SERTAD1, SESN3, SF3A2, SFXN2, SGK1, SGO1, SGO2, SGSH, SGTA, SH2D3A, SH3D19, SH3GL1, SH3RF1, SH3RF3, SH3TC1, SHB, SHCBP1, SHOC1, SIRAL1, SIRPG, SIRT5, SIRT6, SIRT7, SIVA1, SKA1, SKA2, SKA3, SKIL, SLA, SLAMF1, SLAMF6, SLAMF7, SLAMF8, SLC13A4, SLC14A1, SLC15A2, SLC15A3, SLC16A3, SLC16A4, SLC16A5, SLC16A6, SLC16A7, SLC19A1, SLC25A17, SLC25A18, SLC27A1, SLC2A6, SLC35A1, SLC35E4, SLC35F6, SLC35G1, SLC39A13, SLC39A14, SLC3A1, SLC5A3, SLC5A6, SLC60A2, SLC66A1, SLC66A2, SLC6A8, SLC75A1, SLC7A5, SLC8B1, SLCO3A1, SLF1, SMAD6, SMAD7, SMAD9, SMC2, SMC6, SMIM11, SMIM3, SMIM30, SMKR1, SMURF1, SNAI3, SNAPC2, SNIP1, SNN, SNX8, SNX9, SOS1, SP140, SPAG4, SPAG8, SPATA24, SPATA7, SPC24, SPC25, SPHK1, SPI1, SPNS1, SPOCK2, SPRED1, SPRED2, SPRTN, SPSB3, SQSTM1, SRBD1, SRC, SSR4, ST14, ST6GAL1, ST8SIA1, STAMBP, STARD8, STAT5A, STIL, STMN1, STRIP2, STRN4, SUPT20H, SUPV3L1, SUV39H2, SVIL, SWAP70, SYNE3, SYNGR2, SYNPO, SYT17, TAF12, TAF4, TAMALIN, TANC2, TAOK1, TAS2R4, TAS2R5, TASOR, TBC1D31, TBCE, TBCEL, TBCK, TBL2, TC2N, TCAF2, TCAIM, TCEAL3, TCEANC2, TCF19, TCIRG1, TDRKH, TEDC1, TELO2, TET1, TEX22, TFB1M, TFCP2, TFEB, TGIF2, THAP7, THAP8, THBS2, THEMIS, THEMIS2, THNSL1, TICAM1, TICRR, TIMELESS, TIMP2, TK1, TKT, TLE3, TLR1, TLR2, TLR5, TLR8, TMCC3, TMED1, TMEM106C, TMEM11, TMEM115, TMEM132A, TMEM17, TMEM182, TMEM184B, TMEM218, TMEM222, TMEM237, TMEM259, TMEM260, TMEM44, TMEM86A, TMOD2, TMOD4, TMPRSS3, TNFAIP2, TNFRSF10B, TNFRSF12A, TNFRSF13B, TNFRSF18, TNFRSF1A, TNFRSF4, TNFRSF8, TNFSF8, TNIP3, TNNI2, TOLLIP, TOM1, TOP1MT, TOP2A, TOR4A, TPCN2, TPX2, TRABD, TRANK1, TRAPPC5, TRAPPC6A, TREML2, TREX1, TRIM13, TRIM14, TRIM66, TRIM69, TRIP13, TRMT10A, TRMT1L, TRMT2A, TRMT61A, TROAP, TRPA1, TRPV4, TSEN34, TSPAN4, TSPO, TSPYL2, TSSK6, TTC13, TTC27, TTK, TTL, TTYH3, TUBA1A, TUBB6, TYMP, TYMS, TYROBP, UBASH3A, UBE2C, UBE2T, UBE2V2, UBN2, UBTD1, UBTD2, UBXN11, UBXN6, UBXN8, UGDH, UHRF1, ULK1, UNC119, UNC93B1, UNKL, UPF1, UQCR11, USO1, USP11, USP28, USP36, VAMP1, VANGL1, VASN, VAV2, VCF2, VCL, VDR, VKORC1L1, VPS37B, VPS37C, VPS51, VSIR, WASHC3, WBP1L, WDHD1, WDR12, WDR76, WNT7A, WWTR1, XAB2, XPO1, XRCC2, YDJC, YES1, YIPF2, ZBTB17, ZBTB18, ZBTB21, ZBTB45, ZBTB7A, ZBTB7B, ZC3HAV1L, ZCCHC24, ZCCHC7, ZDBF2, ZDHHC1, ZDHHC12, ZDHHC13, ZDHHC16, ZDHHC19, ZFAND3, ZFP3, ZFP30, ZFP36, ZFPL1, ZIK1, ZKSCAN2, ZKSCAN3, ZMYM1, ZMYND11, ZNF124, ZNF133, ZNF136, ZNF165, ZNF175, ZNF212, ZNF219, ZNF221, ZNF234, ZNF248, ZNF250, ZNF28, ZNF283, ZNF284, ZNF30, ZNF331, ZNF335, ZNF35, ZNF350, ZNF358, ZNF362, ZNF367, ZNF385A, ZNF404, ZNF414, ZNF430, ZNF467, ZNF511, ZNF512, ZNF513, ZNF514, ZNF518A, ZNF524, ZNF546, ZNF571, ZNF574, ZNF583, ZNF585B, ZNF594, ZNF598, ZNF629, ZNF638, ZNF664, ZNF681, ZNF687, ZNF703, ZNF717, ZNF74, ZNF746, ZNF780B, ZNF784, ZNF787, ZNF793, ZNF81, ZNF831, ZNF846, ZNF93, ZNRD2, ZSCAN16, ZSCAN20, ZSCAN30, ZSWIM1, ZSWIM4, ZW10, ZWINT

Column: BLOODA_ADV-2022-008445-mmc1.xlsx-205-Day_0_vs_Day7
Caption: Supplemental File 1
Genes (251): AARS1, ACOT13, ADGRE3, AGFG2, AGMAT, AKAP12, ALDH6A1, ALPL, ANXA3, AQP3, ARFIP1, ARL4A, ASAP3, ASXL2, ATF3, ATG4C, ATOSB, ATP10D, ATP2B1, BACE2, BIRC5, BMAL1, BMP6, BRSK1, BTBD8, C10orf143, C3orf18, CA8, CACNG8, CAMKK1, CCDC61, CCNA1, CCNA2, CCNF, CCR3, CD14, CD200R1, CD200R1L, CD24, CD27, CDC45, CDC6, CDCA3, CDCA5, CDK1, CEACAM6, CENPF, CEP41, CFAP20, CFAP210, CLC, CLCF1, CLCN3, CLCN6, CLIC5, CNOT6L, COQ5, CPA3, CPLANE2, CREBL2, CRISP3, CTSG, CTU1, CXCR1, CXCR2, CYB5A, CYP4F3, DDIAS, DEFA4, DENND4A, DENND5B, DISP1, DLGAP5, DNAAF10, DNAJA3, DNASE1, DNMBP, DPP4, DTYMK, DUSP19, DUSP6, DYNLL1, E2F2, EEA1, EMP1, ENPP3, ERMN, ETV5, FBP1, FCER1A, FCGR3B, FILIP1L, FNIP1, FOSB, GALK2, GATA2, GCSAML, GINS1, GINS2, GNA11, GORAB, HBB, HDC, HDHD2, HIKESHI, HIVEP1, HMMR, HPF1, HRH4, HSD17B4, HSPA1A, IL1B, IL33R, IL4, INSIG1, IRAK1BP1, ITGB8, JUN, JUND, KBTBD3, KCTD1, KIF20A, KIF23, KLF4, KLF6, KLLN, KMT2C, KRCC1, LANCL2, LDAH, LDLR, LFNG, LIMA1, LMAN2L, LONRF1, LONRF3, LRRC1, LRRC20, LTB, LTF, LUC7L2, MACO1, MAPK8IP1, MED23, MFHAS1, MGAT3, MICAL2, MKI67, MME, MMP9, MS4A2, MS4A3, MSH2, MSMO1, MTSS1, MYADM, NBR1, NCDN, NDFIP2, NDUFAF5, NMNAT1, NR4A1, NR4A2, NUDCD1, NUDT18, OBI1, PAIP2B, PAQR8, PGLYRP1, PHAF1, PI3, PIP5K1A, PLA2G12A, PLEKHG2, POC1A, POU2F1, PPP1R15A, PRDM10, PREPL, PRIM1, PRIMPOL, PRPSAP1, PSMC3IP, PTBP2, PTGER3, RAB12, RACGAP1, RAD52, RARS1, RGCC, RHEX, RIDA, RIPOR1, ROPN1L, RPRD1B, RRM2, RTL5, SC5D, SDF2L1, SH3BP2, SIRPG, SIRT5, SKIL, SLC10A1, SLC16A6, SLC33A2, SLC40A1, SLC45A3, SLPI, SMARCAL1, SMIM14, SMURF1, SOCS2, SPRED2, SQLE, SRGAP1, ST6GAL1, ST8SIA1, SYN1, TCEANC2, TCN1, TEX14, THSD7A, TLR5, TMEM229B, TMEM250, TMEM272, TMOD2, TNFRSF10C, TOP2A, TRMT6, TROAP, TRPM6, TSPAN18, TTLL7, TULP2, UGT2B11, USP24, VSIG1, WBP1L, ZC3H4, ZER1, ZFTA, ZNF382, ZNF404, ZNF546, ZNF585B, ZNF608, ZNF681, ZNF780B, ZSWIM4

Column: BLOODA_ADV-2022-008445-mmc1.xlsx-211-Day_0_vs_Day7
Caption: Supplemental File 1
Genes (33): AARS1, ABCD2, ACYP1, AP3M2, APOBEC3D, ATF3, CEP41, CLCN3, CNOT6L, DISP1, DNAAF10, DYNLL1, ELL2, ERMN, FAM177A1, HCAR2, IFFO2, LANCL2, LIMA1, LMAN2L, MICAL2, NUDCD1, PAIP2B, PAQR8, PRR5L, RAD52, RGCC, SC5D, SESN3, ST6GAL1, TMEM250, TP53BP2, ZSWIM4

Column: BLOODA_ADV-2022-008445-mmc1.xlsx-213-Day_0_vs_Day7
Caption: Supplemental File 1
Genes (701): ABCC5, ABCC6, ABCD2, ABHD14A, ABI3, ACP6, ACYP1, ADA2, ADAM22, ADAP2, ADAR, ADGRE3, ADGRG3, AFAP1L2, AFF2, AGBL2, AGFG1, AGFG2, AGMAT, AKAP12, ALKBH1, ALPL, AMOT, ANAPC10, ANKDD1A, ANKRD22, ANKRD34A, ANXA3, AOC3, APBB2, APC2, APOBEC3A, APOL1, APOL2, APOL3, APOL4, APOL6, APOLD1, AQP3, ARHGAP17, ARHGAP23, ARHGAP35, ARHGEF9, ARL10, ARL6, ASPHD2, ASPRV1, ATAD2B, ATF3, ATF5, ATOSB, ATP1B1, ATP2A2, ATP2B4, ATP6V1C2, ATP8B2, AZIN2, B3GALNT1, BACH1, BATF2, BAZ1A, BAZ2A, BCOR, BDH1, BICDL1, BIRC5, BLVRA, BMAL1, BMAL2, BMPR1A, BMX, BRCA1, BRD3OS, BTBD8, BTN2A1, BTNL8, C10orf143, C14orf132, C18orf54, C1QB, C1QTNF6, C1orf74, C2, C21orf58, C3orf18, C3orf52, C4BPB, C5orf63, CA11, CA4, CA8, CACNA1C, CALHM6, CAMK2D, CAMP, CARD6, CARHSP1, CASP10, CASP7, CATSPER3, CAV1, CBFA2T3, CCDC102A, CCDC102B, CCDC136, CCL2, CCNA1, CCNB2, CCNF, CCNJL, CCR2, CCR3, CD180, CD1D, CD27, CD274, CD2AP, CD300A, CD300E, CD320, CD38, CD40, CD74, CDC45, CDC6, CDCP1, CEACAM3, CEACAM6, CENPF, CEP41, CFAP126, CFAP20, CFB, CHD1, CHEK2, CHI3L1, CHIT1, CHMP5, CIBAR1, CILP, CIMAP1B, CLC, CLCN3, CLCN6, CLMB, CMPK2, CMTM2, CNDP2, CNNM2, CNTNAP3, CPA3, CRADD, CRISP3, CRK, CTSL, CUL1, CWC22, CXCL10, CXCL6, CXCL9, CXCR1, CXCR2, CYP17A1, CYP4F3, CYP51A1, CYRIA, DAAM1, DAPK2, DAPP1, DDI2, DEFA4, DISP1, DLGAP5, DNAAF10, DNAH10, DNAJA1, DNASE1, DPEP2, DPP4, DRAM1, DSE, DSEL, DTX3L, DUOX1, DUSP1, DUSP3, DUSP6, DYNC2I2, E2F2, EEPD1, EFNA5, EFR3A, EIF2AK2, ELF4, ELMO2, ENDOV, ENPP3, ENPP5, EPG5, EPSTI1, EPX, ERMN, ETV5, ETV6, ETV7, EXD3, EXTL2, FAM184A, FAM185A, FAM20A, FAM227B, FAM241A, FAM91A1, FANCL, FAR1, FBF1, FBXL13, FBXL16, FBXO6, FCER1A, FCGR1A, FCGR3B, FERRY3, FGD6, FGL2, FICD, FITM2, FLVCR2, FMO4, FNIP1, FOS, FOSB, FUT2, FZD5, GABPB2, GALK2, GALNT3, GAMT, GAS2L3, GATA2, GBP1, GBP2, GBP3, GBP4, GBP5, GCH1, GCNT1, GCSAML, GDF11, GDPD1, GFOD2, GIMAP6, GIMAP8, GIN1, GINS2, GLS, GNB4, GOLGA7B, GPR84, GTF2E1, H2AC6, HAPLN3, HBA2, HBB, HBG2, HCCS, HDC, HECW2, HEG1, HELZ2, HIVEP1, HLA-DMA, HLA-DMB, HLA-DPA1, HLA-DPB1, HLA-DRA, HMGCS1, HRH4, IDO2, IFI16, IFI27, IFI30, IFI35, IFI44, IFI44L, IFI6, IFIH1, IFIT2, IFIT3, IFNAR2, IFNGR2, IFT22, IGF2BP2, IGF2BP3, IGSF6, IKZF2, IL15, IL15RA, IL1B, IL1R1, IL1R2, IL27, IL31RA, IL33R, IL4I1, INSIG1, IRAK1BP1, IRAK2, IRF1, IRF5, IRF7, IRF8, IRF9, IRGM, ITGA9, ITGB8, JAK2, JUN, KATNAL1, KCNA2, KCNMB1, KCNRG, KCTD7, KHDC1, KIAA1671, KIF15, KIF20A, KIF3C, KIF5A, KLC3, KLF4, KLF6, KLHDC7B, KMT2C, KRABD2, KRT23, KRTCAP3, KY, KYAT1, LACTB, LAIR1, LANCL2, LAP3, LCN2, LCP2, LDAH, LDLR, LDLRAD4, LGALS3BP, LHFPL2, LIMA1, LMO2, LMTK2, LONRF1, LONRF3, LRFN3, LRRC63, LTB, LTF, LY6E, MACF1, MACO1, MAFB, MAGEF1, MANSC1, MAPK13, MARCHF1, MARCKS, MAST4, MBLAC2, MCM4, MED23, MEF2A, MEFV, MEGF6, MFHAS1, MGAM, MGAM2, MICAL2, MINDY2, MKI67, MLLT3, MME, MMP24, MMP25, MMP8, MMP9, MOV10, MPZL2, MRPS18A, MS4A2, MS4A3, MSMO1, MSR1, MTHFD2, MTHFR, MUC1, MX1, MX2, MYD88, MYO1D, MYOF, MZB1, NAA25, NAPA, NCAPH2, NCKAP5L, NDFIP2, NECAB2, NEXN, NFATC2, NFIX, NHSL2, NINJ2, NMNAT3, NMT2, NOAZFP, NPC2, NPTXR, NQO1, NTHL1, NTRK1, NUBP1, NUP98, OAS2, OAS3, OASL, OBI1, OPRL1, OSGEP, OTOF, P2RX4, P2RX7, P2RY13, P3H4, PAIP2B, PAQR8, PARP11, PARP12, PARP14, PARP9, PC, PCLAF, PCP4L1, PDIA3, PECR, PER2, PGAP1, PGLYRP1, PGM2L1, PHLDA1, PHOSPHO1, PI3, PIP5K1A, PKP2, PLA2G12A, PLAC8, PLEK, PLEKHB1, PLEKHO1, PML, PNP, PNPT1, PPARGC1B, PPFIA3, PPL, PPM1H, PPP1R15A, PPP2R2A, PRG2, PRIMPOL, PRKCZ, PRLR, PROSER1, PROX2, PRSS53, PSMA4, PSME2, PSTPIP2, PTBP2, PTGDR, PTGER3, PTPN14, PTPRE, PTPRO, QPRT, QRSL1, RAB12, RAB37, RAD52, RANBP2, RARS1, RBBP9, RCCD1, RCN1, REC8, REPS2, RGCC, RGL1, RIC1, RIC8B, RIDA, RIN2, RIPK1, RIPOR1, RNASE3, RNF213, RNF31, ROPN1L, RPRD1B, RREB1, RRM2, RTCB, RTL5, RUFY3, RUFY4, RUMY2, RYBP, S100P, S1PR2, S1PR3, SAMD4A, SAMD9, SAMD9L, SAT1, SBF2, SBSPON, SC5D, SCARB2, SCIMP, SCML1, SCML4, SCRN1, SCUBE3, SDC3, SDS, SECTM1, SEH1L, SEPTIN4, SERPINB9, SERPING1, SFMBT2, SGK1, SH3BP2, SIGLEC1, SIRPG, SIRT5, SKIL, SLC13A4, SLC16A6, SLC16A7, SLC23A2, SLC25A28, SLC25A42, SLC27A4, SLC27A5, SLC31A2, SLC37A4, SLC40A1, SLC43A3, SLC46A2, SLC6A12, SLPI, SMAD1, SMURF1, SNX8, SNX9, SOCS2, SORT1, SP110, SP2, SPATA7, SPRED2, SPTB, SQLE, SQOR, SRC, SSBP3, SSPN, ST3GAL5, ST8SIA1, ST8SIA4, STAM2, STARD4, STARD8, STAT1, STAT2, STAT5A, STK38L, STMN1, STMN3, STRIP2, STX11, STX6, SUCNR1, SWAP70, SYNGAP1, TAF1A, TAGAP, TANK, TAP1, TAP2, TARS1, TASL, TBK1, TCN1, TCN2, TDRKH, TET1, TGFA, TGIF2, TGM2, THEM4, THEMIS, THSD7A, TJP3, TLDC2, TLR1, TLR2, TLR4, TLR7, TLR8, TMC5, TMC6, TMCC2, TMEM116, TMEM14A, TMEM182, TMEM184C, TMEM268, TMEM272, TMEM71, TMOD2, TNFAIP2, TNFRSF10C, TNFSF10, TNRC6C, TOM1L2, TPCN2, TPST1, TRAFD1, TRIM21, TRIM22, TRMT5, TRMT6, TROAP, TRPM6, TSC22D1, TSTD1, TTLL1, TUBA1A, TUBA1B, TULP2, TYMP, UBE2L6, UGT2B11, USP18, USP25, USP42, VAMP5, VDR, VKORC1L1, VRK2, WARS1, WBP1L, WDFY1, WDR54, WDR64, XAF1, XRN1, ZEB2, ZMYND19, ZNF157, ZNF205, ZNF233, ZNF248, ZNF284, ZNF322, ZNF546, ZNF573, ZNF585B, ZNF609, ZNF618, ZNF674, ZNF684, ZNF692, ZNF703, ZNF71, ZNF717, ZNF74, ZNF780B, ZNF793, ZNF831, ZNF862, ZNF891, ZNFX1, ZSCAN22, ZSWIM4, ZSWIM9, ZUP1, ZWINT

Column: BLOODA_ADV-2022-008445-mmc3.xlsx-non-responder-Day_0_vs_Day2
Caption: Supplemental File 3
Genes (160): ABTB2, ADAMTS5, ADCY6, AGRN, AIM2, ALAS2, ANKRD22, APCDD1, APOBEC3A, APOL1, APOL6, BATF2, BST2, C1QA, C1QB, C1QC, C2, CALHM6, CASP5, CCL2, CCL8, CD1C, CD274, CD38, CEACAM19, CFB, CIMAP1B, CIROZ, CMPK2, COL24A1, CPAMD8, CTSL, CXCL10, CXCL11, CXCL9, DDX60, DDX60L, DHX58, EIF2AK2, ENPP2, EPHB2, EPSTI1, ERICH3, ETV7, FBXO6, FCGR1A, FFAR2, FGL2, FOSL1, FPR2, FRMD3, GBP1, GBP4, GBP5, GMPR, H1-2, HAPLN3, HBA1, HBB, HBD, HELZ2, HERC5, HERC6, HESX1, IDO1, IFI27, IFI35, IFI44, IFI44L, IFI6, IFIT1, IFIT1B, IFIT2, IFIT3, IFIT5, IFITM1, IFITM2, IFITM3, IL1RN, IL27, IL4I1, IRF7, ISG15, ISG20, JUP, KCNJ10, KLHDC7B, KREMEN1, LAG3, LAMP3, LAP3, LGALS3BP, LY6E, MARCKS, MGAM2, MS4A4A, MSR1, MT2A, MTHFD2, MX1, MX2, MYO7B, MYOF, NEXN, NGFR, NT5C3A, OAS1, OAS2, OAS3, OASL, OTOF, P2RY12, PARM1, PARP12, PARP14, PARP9, PDCD1LG2, PGAP1, PLAC8, PLSCR1, PSMB9, PTGFRN, RASGEF1B, RGL1, RIGI, RPH3A, RSAD2, RUFY4, SAMD4A, SAMD9, SAMD9L, SDC3, SECTM1, SELENBP1, SEPTIN4, SERPING1, SIGLEC1, SIGLEC11, SLAMF7, SLAMF8, SLC31A2, SMTNL1, SPATS2L, STAT1, TCN2, TGM2, TNFRSF12A, TNFSF10, TNS1, TOR1B, TRIM22, TYMP, UBE2L6, UNC45B, USP18, VAMP5, WARS1, XAF1, ZBP1, ZSWIM4

Column: BLOODA_ADV-2022-008445-mmc3.xlsx-non-responder-Day_0_vs_Day7
Caption: Supplemental File 3
Genes (145): ABCA1, ALAS2, APOBEC3B, ASF1B, ASPM, ATF3, BIRC5, BUB1, BUB1B, CA1, CCDC34, CCNA2, CCNB1, CCNB2, CD180, CD27, CD70, CDC20, CDC25A, CDC25C, CDC45, CDC6, CDCA2, CDCA3, CDCA5, CDCA7, CDCA8, CDK1, CDKN3, CDT1, CENPA, CENPF, CENPI, CENPM, CENPU, CEP55, CFAP210, CIT, CKAP2L, CLSPN, COL6A3, DEPDC1, DEPDC1B, DIAPH3, DLGAP5, DMC1, DSE, DTL, DUSP1, E2F7, E2F8, ESCO2, ESPL1, ETV5, EXO1, FBXO43, FOS, FOSB, GINS1, GINS2, GPR20, GTSE1, GZMM, HASPIN, HBA1, HBA2, HBB, HBD, HBG2, HCAR3, HIC1, HJURP, HMMR, IFI27, IFIT1B, IL1B, KCNA6, KCNK5, KIF11, KIF14, KIF15, KIF18B, KIF20A, KIF23, KIF2C, KIF4A, KIFC1, KLF4, KRT1, LRRIQ3, MAFB, MCM10, MCM2, MCM4, MELK, MKI67, MLXIPL, MND1, NCAPH, NECTIN4, NEIL3, NEK2, NUSAP1, PBK, PCLAF, PCNA, PLK1, PLS3, POGLUT2, POLQ, PPP1R15A, PRR5, PSAT1, RAD51, RDM1, RRM2, S1PR3, SELE, SELENBP1, SGK1, SKA1, SKA3, SLC4A1, SPC24, SPC25, SPRED2, ST8SIA1, STMN1, TICRR, TK1, TMEM51, TOP2A, TP63, TPX2, TRIM47, TRIP13, TRNP1, TROAP, TTK, TULP2, TYMS, UBE2C, ZNF367, ZSWIM4, ZWINT

Column: BLOODA_ADV-2022-008445-mmc3.xlsx-non-responder-Day_2_vs_Day7
Caption: Supplemental File 3
Genes (471): ABCA1, ACOD1, ACSL1, ACSL6, ACVR1B, ADAMTS5, ADAP2, ADCY5, ADGRB2, ADGRV1, ADIRF, AFF2, AGRN, AJUBA, ANKRD22, ANLN, ANXA10, APOBEC3A, APOL1, APOL4, APOL6, AQP9, ARHGAP23, ASPM, ATF3, ATF5, ATP1B1, ATP1B2, ATP2C2, AURKB, AZU1, BACH1, BATF2, BATF3, BCL2A1, BCL2L14, BCL2L15, BIRC5, BLVRA, BNIPL, BRICD5, BUB1, BUB1B, C1QA, C1QB, C1QC, C1orf146, C2, C21orf58, C3AR1, CA6, CALHM5, CALHM6, CARD6, CASP5, CATSPERQ, CCDC102A, CCDC150, CCDC34, CCL2, CCNA2, CCNB1, CCNB2, CCNF, CCR1, CCRL2, CD180, CD27, CD274, CD300E, CD300LD, CD38, CD83, CDC20, CDC25A, CDC25C, CDC42EP2, CDC45, CDC6, CDCA2, CDCA3, CDCA5, CDCA7, CDCA7L, CDCA8, CDCP1, CDK1, CDKN1A, CDKN1C, CDKN3, CDT1, CENPA, CENPE, CENPF, CENPI, CENPM, CENPU, CEP170B, CEP55, CFAP54, CFB, CIMAP1B, CISH, CIT, CKAP2L, CLEC6A, CLSPN, CMPK2, COL6A3, COXFA4L3, CPAMD8, CPXM1, CR1L, CRIP2, CTSL, CXCL10, CXCL11, CXCL9, CYP3A4, DAPK2, DBH, DDX60, DDX60L, DEFB1, DENND2B, DEPDC1, DEPDC1B, DHX58, DIAPH3, DLGAP5, DMC1, DPYS, DSCC1, DSE, DTL, DTX3L, DUSP1, DUSP6, DYNC2I2, E2F7, E2F8, EDAR, EDNRB, EGR3, EIF2AK2, ELAVL4, EPB41L3, EPHB2, EPHB3, EPSTI1, EPX, ERBB3, ESCO2, ESPL1, ESPN, ETV7, EXO1, FAM184A, FAM20A, FBLN5, FBLN7, FBXO39, FBXO43, FBXO6, FCER1G, FCGR1A, FCGR3A, FFAR2, FGFR2, FGL2, FLVCR2, FMNL2, FOSL1, FOXM1, FPR1, FPR2, FRMD3, FXYD7, GAS2L3, GBP1, GBP2, GBP4, GBP5, GCAT, GCH1, GINS1, GINS2, GLDC, GMPR, GNB3, GNRHR, GPR84, GPT, GTSE1, HASPIN, HCAR2, HCAR3, HELZ2, HERC5, HERC6, HES1, HES4, HESX1, HHLA2, HIC1, HJURP, HMMR, HOXA1, HPSE, HSPA6, HTRA1, HYKK, IDO1, IDO2, IFI27, IFI30, IFI35, IFI44, IFI44L, IFI6, IFIH1, IFIT1, IFIT2, IFIT3, IFIT5, IFITM1, IFITM3, IFNGR2, IGF2BP3, IGLON5, IL10, IL1RN, IL27, IL31RA, IL4I1, IQGAP3, IRF7, ISG15, ISM1, JUP, KCNJ10, KCNJ2, KCNK5, KCNMA1, KCNMB1, KIAA1958, KIF11, KIF14, KIF15, KIF18B, KIF20A, KIF23, KIF2C, KIF4A, KIFC1, KLHDC7B, KNG1, KREMEN1, LAMB3, LAMP3, LAMP5, LAP3, LDLR, LGALS3BP, LGALS9, LILRB1, LILRB4, LMNB1, LRRN3, LY6E, MACC1, MAD2L1, MAFB, MARCKS, MARCO, MCM10, MCM2, MCM4, MELK, MEOX1, MKI67, MKRN3, MLXIPL, MND1, MORN4, MPO, MS4A4A, MSR1, MTHFD2, MX1, MX2, MYL11, MYO7B, MYOF, NAB2, NAMPT, NAPA, NCAPH, NECTIN4, NEIL3, NEK2, NEXN, NGFR, NLRP3, NRIP1, NRIP3, NT5C3A, NUSAP1, NXN, OAS1, OAS2, OAS3, OASL, OTOF, P2RY13, P2RY6, PARM1, PARP12, PARP14, PARP9, PBK, PCLAF, PDCD1LG2, PFKFB3, PGAP1, PHGDH, PHKA1, PLAC8, PLEKHG5, PLK1, PLS3, PLSCR1, PLSCR4, PNP, PNPT1, POGLUT2, POLQ, PPFIA4, PRLR, PRR16, PRRT4, PRTN3, PSME2, PTPRK, PTPRU, RAB20, RAB39A, RAD51, RASGEF1B, RBM20, RDM1, RFX8, RGL1, RHPN1, RIGI, RIN2, RLN2, RPH3A, RRM2, RSAD2, RTCB, RTP4, RUFY4, RUMY3, SAMD13, SAMD4A, SAMD9, SAMD9L, SARDH, SAT1, SCIMP, SCML1, SCUBE2, SDC3, SECTM1, SEPTIN3, SEPTIN4, SERPINB2, SERPING1, SGK1, SH2B2, SHISA4, SIGLEC1, SIGLEC11, SIGLEC16, SIPA1L2, SIRPD, SIRPG, SKA1, SKA3, SLAMF8, SLC12A8, SLC16A10, SLC16A14, SLC27A2, SLC28A3, SLC2A5, SLC31A2, SLC35E4, SLC6A12, SMCO4, SMIM10L2A, SMTNL1, SOCS1, SPATS2L, SPC24, SPC25, SPNS2, SPNS3, SPRED2, SRC, ST3GAL5, ST8SIA1, STARD8, STAT1, STAT2, STMN1, SYN2, TCN2, TEX22, TGM2, THBD, THBS4, THEM5, TICRR, TK1, TKTL2, TLR1, TLR7, TMEM200A, TMEM204, TMT1B, TNFAIP6, TNFRSF12A, TNFSF10, TNFSF13B, TNFSF15, TNS1, TOP2A, TOR1B, TPX2, TRIB1, TRIM22, TRIP13, TROAP, TRPV4, TTK, TXNDC2, TYMP, TYMS, UBASH3A, UBE2C, UBE2L6, UNC45B, USP18, USP43, VAMP5, VDR, VSIG1, VSIG10L, WARS1, WDFY1, WDR31, WDR86, WNT7A, XAF1, XRCC2, ZBP1, ZCCHC2, ZNF425, ZWINT
